Paper: PMC10817939 (part 2 of 4)
Gene lists read by software from the paper's tables and supplementary files (Rummagene). Names were converted to human gene symbols, whatever the organism studied; row order is not kept.

Column: 41467_2024_45141_MOESM12_ESM.xlsx-DEGs_in_untreated_UBR5KO-Supplementary_Data_9-1
Genes (453): SLC7A5, GINS3, LRRIQ3, FAM216A, SYT5, ZNF91, RPL26L1, RIOK2, TNFRSF1B, ZAP70, SCN2A, SPDYC, GALNTL6, ZNF583, DLAT, CLIC3, AK6, PTPN2, ALDH1L2, APOBEC3G, MYOM2, CCN6, APOC1, LOC122455342, RAG1, LAMTOR3, ZNF331, LCP1, CCDC110, THUMPD1, ZW10, PTCD2, MAGEC2, SPOCK3, TULP2, MAGEA2, ZNF569, TLX2, NCAM2, KDM8, STAC3, MAGEC1, SLC16A5, NOB1, ALPL, NQO1, PCBD2, SELENOP, COL3A1, ZNF548, ZNF829, PNMA3, ALPK1, ATF7-NPFF, ZFP28, TDRD12, CPT1C, ZNF254, ZNF582, SBK2, TMEM35A, FAAH2, THBS4, USP10, NCALD, DGLUCY, HSPA4L, FHAD1, CRYBB3, CBS, CUX2, DKK2, ARHGEF38, MYC, ZNF233, CCDC102B, PCDHGA11, MAGEA6, ACAD11, ZNF19, IFIH1, LCN15, ARSI, EPHA5, ASNS, PPA2, KCNH5, NOP16, ZNF749, ESPNL, CBFA2T3, EIF3CL, OSTC, MAGEE1, DQX1, STX1B, ZNF223, CHMP4A, MDGA2, KCP, ZNF471, BGN, MAGEA12, COTL1, NSMCE1, SMN2, TRMT13, PMF1-BGLAP, SRFBP1, ZC4H2, CPNE7, CSAG1, PP2D1, POLR3D, PNPLA4, SARDH, H4C5, FER, CEP20, TLN2, NPR2, PINX1, ST8SIA4, SEMA3G, TMA16, TPK1, CFDP1, UGT2B4, NOAZFP, RPGRIP1L, ZNF154, HECW1, LYRM7, GABRB3, DHODH, TEX19, CDH18, MSMO1, NAE1, SYT15, SULT1C4, NUDT7, FAM78A, PPWD1, GAR1, NBN, COL16A1, ZNF202, UTS2R, IFT46, XRCC4, PDF, PCDHGB7, HSPA9, ZNF229, DCPS, HAND1, ISL1, LMO3, GLA, ZNF813, COL11A1, EFCAB10, RWDD4, CHODL, RRH, CCNH, PUS3, ZNF726, STING1, GJA1, ADH5, ADGRG1, SMN1, TAF9, CENPV, ZNF681, CRADD, BRINP3, PRKAR1B, PROK2, DCTPP1, MATK, ZNF347, CTU2, INPP4B, APRT, GREB1, VDAC1, RPL22L1, CALCRL, CRYM, SGF29, SCG5, ZNF682, LRFN5, CSMD3, ZNF227, PDLIM3, NDUFAF2, TRAPPC13, GDF9, HMGN5, NAP1L3, PSMD5, ARHGAP40, UTP15, ZNF83, AKR1C2, MAGEB6, NRG2, DDR2, TNFSF12, AMPD3, ING2, ERI2, SERPINF1, MND1, ZSCAN18, CSAG2, MNS1, CDC42, DNAJC12, NPIPB15, LRRC46, CCDC86, SELL, SHLD3, TCP10L, ASPG, ZNF808, SIK1, KLHDC9, CSRP1, SDHD, NEFM, MAGEA1, TRAM1L1, ENPEP, IPO11, EARS2, DHFR, S100A4, TSTD3P, NDUFAB1, GABRA3, RPF2, KATNB1, MPHOSPH6, EXOC1L, TERT, EFNB1, COX18, B9D1, B3GNT7, CITED1, ZPR1, MT1X, TRPM6, LXN, DUS2, MLC1, MS4A15, CCDC181, ZNF285, ADGRL3, ERAP2, CDH10, GTF2H2C, CSAG3, RPP40, SMTN, UFSP2, HAS2, RCHY1, LOC122539214, NUP93, WDR36, ZNF257, ENDOU, FBXL7, CCND1, TRAPPC2L, FAM133A, TFRC, NRK, TAF7, ZNF547, POLR2C, LOC400499, ZNF470, ZNF134, POLR3E, NIP7, ALDH1A1, TANGO6, THYN1, CCDC148, FRG1, TNFSF13, RGS16, NUDT8, C2CD4A, PLAC8L1, POLR3G, SYP, ANKRD11, KNOP1, PTPRZ1, MKRN3, PTGES, WDR4, RFT1, PYCR1, NAA15, ZNF492, TAMM41, COMMD10, TMED6, ESRRB, RPRML, ADAMTSL4, SPARC, NPM1, BATF2, KGD4, MATR3, ZNF880, GPATCH4, NUDT12, SHPK, CYP4V2, SCN2B, SOSTDC1, GRID2, SLCO1A2, GTSF1, EDIL3, HMGCR, ZNF85, TMBIM1, RBFA, THBS2, ALPK3, MPZL2, OSTN, ZNF568, MATN4, ALKBH2, POTEE, TMEM217, ZNF304, RSPO4, TCIM, ZNF586, H4C3, ZNF66, BRSK2, AVEN, RFESD, SULT1A1, TENM1, ZCCHC9, MRPS18C, INSIG1, INTU, BCAT1, C5orf15, CHST13, IRF7, ZMAT2, TNFAIP2, IRS4, ZSCAN5A, ARMC5, CSDC2, RPUSD4, EPM2AIP1, MLH3, TRAPPC2B, HINT2, H2AJ, ZNF28, SLCO6A1, GAP43, MRPS17, HES5, TBX6, TMEM150A, MT2A, ANGPT1, HTR2C, MTX3, OTUD6B, SLC25A32, DNAJA4, CFAP68, LUM, ATP2A1, HACD4, MRPL1, ZNF235, MAGEA3, SPMIP8, TMEM144, AMHR2, GOT2, POTEJ, TDRD5, GAL3ST1, MRPS27, GATB, DDX19A, SHISA2, WDR41, KIF6, MARCHF1, FAM174A, GBGT1, MSTN, PACRG, GIN1, SCN3A, SLITRK3, SLC7A11, HMBS, UBA7, ZNF468, MYEOV, NUPR1, ANKRD31, FOXP3, CFAP46, RIGI, KCTD8, ZFP82, PLPP7, MAGEB2, KCTD16, EDA2R, RENBP, CPS1, CTSZ, NSA2, ZCCHC10, GEMIN5, HSPA1B, ZNF804A, SYT13, BCHE, POLR1G, FOXA3, MTHFD2L

Column: 41467_2024_45141_MOESM12_ESM.xlsx-DEGs_in_untreated_UBR5KO-Unnamed_1
Genes (452): BGN, NAP1L3, EFCAB10, KDM8, NBN, TFRC, MATN4, THBS4, ZNF202, ADGRG1, HSPA4L, NOAZFP, ARHGAP40, MRPL1, PRKAR1B, PCDHGB7, ISL1, SULT1C4, SYT13, C2CD4A, GREB1, FOXP3, SELENOP, SLCO1A2, CRYM, RPF2, RFT1, ZFP82, TANGO6, HAND1, GAP43, MS4A15, HMBS, LRRC46, ALDH1L2, ARMC5, ZNF285, FAM133A, ST8SIA4, CHST13, MND1, TMEM144, DUS2, ESPNL, CDH10, DNAJC12, CSRP1, SPMIP8, ZNF726, GLA, SARDH, ADH5, NQO1, SDHD, ZNF470, TRMT13, ZNF682, RPUSD4, TRAPPC2L, IPO11, FRG1, IFT46, NRK, CFAP68, BRSK2, KCNH5, EIF3CL, SYT15, ERAP2, RBFA, PMF1-BGLAP, SCN3A, ADGRL3, SOSTDC1, POLR1G, RPL26L1, NAA15, CYP4V2, SCN2A, UFSP2, NPIPB15, ZC4H2, OSTC, NRG2, TCP10L, DKK2, MAGEE1, PACRG, LOC400499, TNFRSF1B, MAGEC1, PINX1, GPATCH4, MSTN, CSDC2, TDRD5, IRS4, RIOK2, SCN2B, BCHE, ING2, TLX2, ACAD11, UGT2B4, TEX19, GABRB3, SLC7A5, MAGEC2, ZNF304, IFIH1, EPM2AIP1, POLR3D, MARCHF1, DDR2, ARSI, AVEN, APOC1, ARHGEF38, LRFN5, CFDP1, ZFP28, GALNTL6, SMN1, ZNF880, MT1X, TCIM, THYN1, ZPR1, TAMM41, THUMPD1, TSTD3P, POLR2C, SULT1A1, ANGPT1, CCDC110, LRRIQ3, ZCCHC10, DHFR, PROK2, MPZL2, MNS1, ZMAT2, ZNF492, ENDOU, HAS2, WDR4, ZNF804A, HTR2C, CDC42, GATB, MAGEB2, BCAT1, TRAPPC2B, HACD4, ZNF85, ALKBH2, RGS16, GINS3, NEFM, MDGA2, NUPR1, TMA16, ZNF749, COL11A1, CSAG3, DNAJA4, CHMP4A, EDA2R, DLAT, CTU2, LCP1, RCHY1, FER, GTF2H2C, SLC25A32, MLH3, CENPV, COX18, SCG5, RRH, SYT5, MRPS17, SLITRK3, NSMCE1, ZNF227, FOXA3, TRPM6, ALPL, COL16A1, CLIC3, NUDT12, KCP, BRINP3, ZNF583, MAGEA1, MYOM2, CPS1, HMGN5, NOP16, CPT1C, GAL3ST1, ZNF569, MTHFD2L, UTP15, PSMD5, CPNE7, H4C5, NSA2, MT2A, TDRD12, SYP, GBGT1, HSPA1B, DDX19A, HECW1, FAM78A, ZSCAN5A, POTEJ, PLAC8L1, PPA2, ANKRD11, SLC16A5, ZNF257, RAG1, ZNF548, GIN1, ZCCHC9, ASNS, HINT2, ZNF254, TNFAIP2, GJA1, PDF, THBS2, ZNF568, PNMA3, RPP40, SGF29, VDAC1, TRAM1L1, LYRM7, KNOP1, NUDT7, ZNF347, ZAP70, PYCR1, TPK1, STX1B, KLHDC9, MPHOSPH6, APOBEC3G, ASPG, ZNF829, HSPA9, EFNB1, POLR3G, MATK, LOC122539214, KGD4, CTSZ, FHAD1, TMED6, SHLD3, SMTN, CBS, LOC122455342, DCTPP1, H4C3, ADAMTSL4, PDLIM3, XRCC4, LXN, APRT, KIF6, NPR2, ZNF808, CCDC102B, CHODL, H2AJ, POTEE, NDUFAF2, SPARC, KCTD16, CSAG2, CFAP46, ZW10, SBK2, ALDH1A1, ZNF28, ZNF582, OSTN, ZNF233, KATNB1, PNPLA4, SHPK, SLC7A11, ZNF229, PCBD2, NUP93, EPHA5, SEMA3G, LUM, CITED1, GRID2, C5orf15, TAF9, CBFA2T3, CRADD, PTCD2, NPM1, CCNH, GOT2, CCN6, MYC, LCN15, SPDYC, RFESD, FAM174A, ATF7-NPFF, ZNF813, COTL1, PPWD1, COMMD10, WDR41, PUS3, ZNF154, INSIG1, PLPP7, CSMD3, TMEM35A, NCALD, WDR36, CUX2, LAMTOR3, NAE1, STAC3, SLCO6A1, CCND1, ZNF223, RPL22L1, RENBP, B3GNT7, MLC1, ERI2, S100A4, GABRA3, TERT, FAM216A, PP2D1, MSMO1, ZNF331, EDIL3, SIK1, NIP7, HMGCR, DQX1, PCDHGA11, ZNF468, PTPRZ1, TMEM150A, MAGEB6, PTGES, MATR3, DCPS, AMPD3, USP10, ESRRB, COL3A1, TRAPPC13, CSAG1, ZSCAN18, CRYBB3, IRF7, TNFSF12, RSPO4, ZNF586, ANKRD31, NCAM2, UTS2R, MAGEA12, NUDT8, MRPS18C, CCDC86, STING1, HES5, RWDD4, ZNF134, ZNF547, DHODH, MYEOV, ZNF66, B9D1, LMO3, BATF2, MRPS27, TENM1, ZNF83, PTPN2, MAGEA6, SELL, AMHR2, AKR1C2, FBXL7, ZNF235, ENPEP, RPRML, CEP20, GEMIN5, NOB1, ZNF19, CCDC181, CALCRL, OTUD6B, ALPK1, AK6, MKRN3, TULP2, TNFSF13, RIGI, UBA7, CDH18, SRFBP1, SERPINF1, EXOC1L, ZNF471, MAGEA2, TMBIM1, SHISA2, ATP2A1, DGLUCY, TAF7, TMEM217, TLN2, MAGEA3, NDUFAB1, MTX3, TBX6, RPGRIP1L, POLR3E, GTSF1, ZNF91, ZNF681, KCTD8, CCDC148, EARS2, INPP4B, ALPK3, FAAH2, GDF9, GAR1, SPOCK3, INTU

Column: 41467_2024_45141_MOESM12_ESM.xlsx-DEGs_in_treated_UBR5KO-Supplementary_Data_9-2
Genes (497): SYT15, LMNB1, TRIM47, SGF29, LDHD, CCDC181, FER, MAGEA3, B3GNT7, GALNT9, CSDC2, CDH8, ARMC5, GPER1, CKMT2, OASL, IFNL1, H2AJ, MAGEA6, ACP3, TMA16, DEXI, CSMD3, PCDH10, SPOCK3, IFIT3, RIC3, MPZL2, VDAC1, INTU, TIMM8B, TNFSF12, AANAT, CLN3, KDM8, STX4, ZNF726, SMCO2, NOAZFP, GAR1, MOCS2, SDHD, MTREX, LCP1, ZNF468, UFSP1, HAS2, FRG1, GLA, ZNF585A, TDRD5, LRRIQ3, CDH10, EPHA5, PRSS36, GABRB3, CWC27, ZNF540, PRKAR1B, FGD5, PROK2, GAP43, SPARC, RWDD4, TANGO6, CCSER1, ZNF331, ZNF276, NRG2, PRDM1, TPK1, PINX1, ZNF114, IFIH1, SYT5, ALPK1, MATK, CLDN3, CRACR2A, APOBEC3G, POLR3E, FOLH1, MYADML2, C16orf95, KLHDC9, MYLK2, NPY1R, APRT, STX1B, CXCR6, CFHR3, LXN, CARD6, ST8SIA4, OPRD1, PTRH1, SRFBP1, FAM221A, CCDC86, RIOK2, MTHFD2L, ZFR2, ZNF85, NPR2, SHROOM1, IFI44, NQO1, ZNF804A, ZNF582, PUS3, DGLUCY, CITED1, TMEM232, KCP, ARRDC3, HTR2C, EDA2R, ESRRB, DDR2, RIGI, UFSP2, PTPRZ1, RABEP2, TEX46, KLK7, GABRA3, GJA1, EFNB1, SHPK, PAK1IP1, UTP15, ZNF486, CARD18, IRF7, SMIM43, POLR3G, HMGN5, CADM2, NPM1, DNAJC12, HMBS, GBGT1, LRRC32, FCRLB, BCHE, B9D1, SLC6A6, ANGPT2, MRPL1, MCCC2, NOP16, MAGEE1, HSPA9, LRP2, NDUFAB1, C11orf71, STING1, TDRD12, SOD3, ANGPTL6, PLPP7, SLCO6A1, PRDM5, ZSCAN18, ZNF28, GLDN, RENBP, IRS4, EIF3C, LRFN5, HIF3A, NCAM2, CFAP68, CCND1, KCTD8, THBS4, FAM151B, ZNF470, PRRG2, ZNF547, CD14, SAMD15, FAM133A, UTS2R, SYT15B, TULP2, MXRA8, WDR4, AQP7, LOC400499, CSAG1, TAMALIN, KRT222, TMEM272, C3orf18, COTL1, TRAM1L1, KARS1, BSN, HSPE1-MOB4, ZNF229, ATG9B, RPL22L1, FBXL7, COQ9, SHISA2, HMGCR, ZNF813, PLEKHA4, C8orf48, NRK, CNFN, S100A4, SPATA31H1, SDCBP2, KCNF1, KCNS1, LRRN3, DTX3L, COL3A1, CMYA5, FAAH2, SELL, ZNF747, EXOSC6, SCN2A, CCL5, ASPG, MKRN3, CTSZ, RPRML, BRSK2, MLC1, MS4A15, WDR36, DCPS, RPL26L1, SERF1B, AMY2B, IFT46, MEF2C, IFI44L, ZNF233, LPAR6, LRRTM2, BCL6B, PCBD2, BEST3, ZNF66, MPHOSPH6, BATF2, GTF2H2C, ZFP28, KYNU, ZNF528, KATNB1, TMEM208, HELT, FAM53A, ALPK3, SELENOP, PTGES, MST1R, NPIPB11, HSPB7, PIK3R2, MT1X, GRID2, FAM78A, MYOM2, CENPV, APOBEC3D, AMHR2, CTU2, NAA15, TRAPPC2B, CALCRL, SRCAP, PYCR1, GDF10, CHODL, ZNF223, KNOP1, H2BC4, ZNF471, KCTD12, AK6, MAGEB2, CCDC102B, ZNF808, MAGEA12, ESPNL, CPT1C, GIN1, RFESD, TRO, PSMD5, SARDH, TMEM35A, ZNF234, ZNF235, ANKRD11, HDX, GOT2, IFI6, CHST13, TERT, PDF, FOXL2NB, TBX6, ZNF793, THBS2, MAPK13, MAP3K15, FGF18, ZNF689, CSAG2, ISL1, SMN2, SYT13, SLC16A5, COMMD10, UGT2B4, DKK2, DRC7, MAGEC2, MAGEA2, LMO3, ACKR4, CSAG3, DMAC1, UTF1, CXCL10, MND1, ZNF492, GREB1, MAGEA1, ATF5, DPEP1, ZNF83, NAP1L3, SLCO1A2, GPATCH4, NPPC, CDH18, ERAP2, CSRP1, DTWD2, ZNF829, SCN2B, DDX19A, ASPNAT, TNFAIP2, COL9A3, MEIOB, H2BC9, CYP26A1, ZC4H2, FLRT2, CFDP1, ZNF341, UNCX, ITM2A, ZNF226, CPS1, FTCDNL1, BRINP3, PLP1, SEPHS2, ZNF772, TMBIM1, EARS2, LUM, SLC7A6, TENM1, PCDHGA11, MRPS27, ZSCAN5A, IPO11, ZNF548, MT2A, RCBTB2, MDGA2, ACAD11, TRIM71, SLC7A5, PNPLA4, APOC1, FOXD4L4, SULT1A1, HES5, OAS2, ZNF543, HAND1, RSPO3, SLC25A46, TRPM6, IL18, GRIK5, TMEM238, IFIT1, ZNF737, PURA, INSIG1, GABRB1, NAT2, SAXO4, NPTX1, ZNF257, BCO2, IFIT2, IFNB1, ZNF682, GALNTL6, KLF14, GPR85, TMEM150A, GARIN5A, ANKRD31, GFAP, TRAPPC2L, SNX25, ZNF583, ZNF568, CYBB, TAF9, HSPA1B, ZCCHC9, SGCZ, NFKB1, TLX2, MYC, ZNF551, SLC6A12, TAF7, CPNE7, THUMPD1, ING2, DLAT, TMEM229A, SLITRK3, OLIG1, CCNI2, MTX3, HOPX, DHX37, CCIN, CYP4V2, IRX6, CIROZ, SEMA3G, BCAT1, FAM216A, ZFP82, FOXD1, NOB1, LIPT1, FOXA3, MARS2, SLC7A11, TIGD4, AFMID, AKR1C1, SERPINF1, MLH3, UNC5C, SULT1C4, MAGEB6, TOGARAM2, GEMIN5, RPGRIP1L, RBFA, ENPEP, NIP7, COL11A1, TEX19, ATOH1, GAL3ST1, ALDH1L2, DEMA1, NDUFAF2, PRMT3, SPDYC, ZNF17, PNMA3, AKR1C2, TNFSF13, ZNF91, ZNF880, PCDHGA9, H2AZ1, ZNF749, NUDT12, GTSF1, IL20RB, TTLL2, DPH2

Column: 41467_2024_45141_MOESM12_ESM.xlsx-DEGs_in_treated_UBR5KO-Unnamed_1
Genes (498): SHROOM1, GJA1, UTS2R, CADM2, CLN3, LRRN3, CARD6, COL3A1, UNC5C, IL20RB, TMEM229A, ZNF585A, ANKRD11, LRRIQ3, CDH10, EFNB1, ZNF689, IFI6, SGCZ, CLDN3, HAND1, KCTD12, KATNB1, BCO2, CDH18, KNOP1, CDH8, PCDHGA11, SEPHS2, TRIM47, BCHE, H2AJ, SNX25, MEIOB, GIN1, PRDM1, GTF2H2C, RPL22L1, HOPX, SPARC, UGT2B4, MS4A15, NDUFAF2, AANAT, ZNF813, FAM78A, ZNF492, GALNTL6, CTSZ, MXRA8, NAP1L3, GREB1, APOBEC3D, CWC27, FRG1, UNCX, GARIN5A, UFSP2, RPL26L1, ZNF540, ZNF28, PRMT3, HAS2, TRIM71, KLHDC9, LCP1, PCBD2, GTSF1, ZSCAN5A, ASPG, FGF18, ZNF829, STX4, SLC7A11, RABEP2, FCRLB, GFAP, IRF7, ATG9B, ZCCHC9, STX1B, GBGT1, NPTX1, ZC4H2, FAM133A, SLCO1A2, BCAT1, SEMA3G, CSRP1, SLC7A6, GAL3ST1, MKRN3, CFAP68, SYT13, PIK3R2, MAGEB2, RSPO3, MYADML2, SCN2A, FAM151B, NIP7, SARDH, DNAJC12, SOD3, ZNF548, TANGO6, AKR1C2, ZNF568, SYT5, LRFN5, APOC1, KARS1, TRO, UTP15, FAAH2, KYNU, H2BC9, NOP16, PTRH1, KRT222, SRCAP, KLK7, LMNB1, C16orf95, MST1R, ZNF235, ESRRB, ING2, ZNF470, MAGEA12, GAR1, SLC25A46, CCL5, TERT, TNFSF12, RFESD, IRS4, EIF3C, CSAG1, CCDC102B, LIPT1, DGLUCY, HES5, KCP, ACAD11, CSAG3, TMBIM1, THBS4, POLR3G, TRAPPC2B, ARRDC3, CMYA5, C11orf71, GEMIN5, POLR3E, MYOM2, RWDD4, MOCS2, EPHA5, ANGPTL6, CENPV, ZNF808, THUMPD1, SHISA2, STING1, ZNF114, IFIT3, TMA16, TOGARAM2, FLRT2, ZNF880, ZFR2, CCNI2, CHST13, IFI44L, CNFN, PYCR1, ARMC5, MAGEA3, CD14, SERPINF1, PSMD5, INTU, SDHD, FOXA3, NOB1, HTR2C, GALNT9, DCPS, SGF29, ASPNAT, ZNF486, FOLH1, TDRD12, COTL1, COQ9, AMY2B, APRT, MAP3K15, FER, NAA15, MAGEA6, IFIT1, MLH3, SMN1, ZNF772, GLA, FTCDNL1, BRSK2, COL9A3, CSAG2, ACP3, SMIM43, MAGEE1, CSMD3, CITED1, ESPNL, RIOK2, MTHFD2L, AKR1C1, APOBEC3G, GABRA3, SPATA31H1, ENPEP, NFKB1, FGD5, CCIN, ZNF234, MEF2C, HDX, AK6, NAT2, ZNF551, MT2A, PINX1, ZNF737, ZFP28, SYT15, CXCR6, IFIH1, MYLK2, SAMD15, TMEM150A, HMGN5, GRID2, NPIPB11, CIROZ, DDX19A, ZNF547, TAF9, TMEM35A, CSDC2, OLIG1, CFHR3, GRIK5, NQO1, GOT2, CYP26A1, TMEM232, FOXD4L4, RENBP, MRPS27, SMCO2, H2AZ1, H2BC4, ALPK1, CCSER1, PNMA3, BSN, SELENOP, SLC6A6, HSPA1B, MATK, IPO11, FAM216A, KCNS1, DTX3L, TEX19, NOAZFP, HSPE1-MOB4, UTF1, ZNF804A, SLITRK3, ALDH1L2, ATF5, ZNF682, NRK, LRRC32, SRFBP1, HMBS, ALPK3, AFMID, PLP1, LXN, RIC3, BRINP3, ZNF582, NRG2, SELL, OAS2, TBX6, FBXL7, DLAT, KLF14, TENM1, NPR2, LPAR6, DRC7, TNFAIP2, SERF1A, SPDYC, SAXO4, VDAC1, HSPB7, IFT46, HMGCR, TRAPPC2L, PCDH10, MATR3, ZNF793, FAM221A, ISL1, MCCC2, ZNF83, ZNF471, MLC1, RCBTB2, ACKR4, TDRD5, COL11A1, MAGEA2, OASL, SULT1A1, ZNF91, FOXL2NB, B9D1, BATF2, RPGRIP1L, PCDHGA9, EDA2R, ZNF726, FAM53A, PROK2, CPNE7, ZNF229, RBFA, CARD18, CCDC86, SHPK, DMAC1, CCDC181, PDF, LDHD, SPOCK3, COMMD10, IRX6, ST8SIA4, PLPP7, IFNB1, BEST3, ZNF747, GPATCH4, MAGEC2, NDUFAB1, ZNF85, HIF3A, NUDT12, ZNF749, OPRD1, C8orf48, MPHOSPH6, PLEKHA4, SDCBP2, TMEM208, CYP4V2, SLC7A5, B3GNT7, THBS2, IFI44, GDF10, FOXD1, ERAP2, NPY1R, GPR85, MDGA2, ITM2A, MRPL1, ZNF66, TNFSF13, SLC6A12, ANGPT2, ZNF543, TMEM272, PUS3, ZNF17, NPM1, PRRG2, SULT1C4, NCAM2, MYC, MTREX, ZNF233, TAF7, IL18, ZNF257, IFNL1, CKMT2, ZNF276, PTPRZ1, ZFP82, DPEP1, ATOH1, AMHR2, TPK1, KCNF1, TMEM238, TULP2, LRRTM2, MND1, CFDP1, HSPA9, MARS2, DEMA1, TTLL2, MAGEB6, BCL6B, CRACR2A, DEXI, PAK1IP1, WDR36, TAMALIN, DDR2, CALCRL, MAGEA1, SLCO6A1, CCND1, MAPK13, KCTD8, ZNF583, AQP7, DTWD2, PRDM5, GPER1, CTU2, TIGD4, ZNF331, C3orf18, S100A4, INSIG1, LUM, LRP2, PRSS36, SYT15B, PRKAR1B, ZNF341, DKK2, LMO3, TLX2, TEX46, PURA, ZNF223, GLDN, EXOSC6, CPT1C, LOC400499, PNPLA4, WDR4, GABRB1, MT1X, ZSCAN18, RIGI, GABRB3, MPZL2, KDM8, CXCL10, HELT, SLC16A5, ZNF226, ZNF468, RPRML, CYBB, TRPM6, UFSP1, NPPC, IFIT2, GAP43, TRAM1L1, PTGES, ZNF528, DHX37, EARS2, CPS1, CHODL, SCN2B, DPH2, ANKRD31, MTX3, TIMM8B

Column: 41467_2024_45141_MOESM12_ESM.xlsx-DEGs_in_treated_TRIM28KO-Supplementary_Data_9-3
Genes (647): TMEM59L, ELFN2, TXLNB, SYNPO, ZNF441, ALKAL1, ATP8B3, CD6, CCKBR, NMUR2, LOC122539214, PHEX, ZNF382, PCDHA10, ZNF841, LCN9, SNCB, LRRC2, TMEM154, PHF24, ISG15, HDAC10, ZNF253, SGCG, ZNF681, NTNG2, METTL27, PPP1R3C, ZNF84, SCN4B, BTBD19, FIBIN, BST2, CLYBL, DLG4, ZNF417, DTX4, TSPAN11, CHRNB4, ZNF718, GPSM3, BEGAIN, ZNF891, TNFRSF9, SLCO2A1, ZNF331, SPAG4, HINT2, PCDHB9, ZNF682, ZNF711, CTXND1, CCDC177, EFEMP2, GRIP2, B4GALNT1, ADAMTSL1, ZNF404, SCNN1D, PCDHB15, EDAR, TMEM255A, GRIA3, CPXM1, ZNF439, PDGFA, KCNT1, NRG1, STC1, SLC8A3, SYTL5, DHX58, PSMB10, ZNF528, AKR7A3, BCL2L14, CSPG4, DKK1, WWC3, PHKG1, IPCEF1, HILPDA, ZNF502, PTPRE, EYS, IQCH, ATOH8, BDH1, INPP5D, TMEM191C, SP140L, GAB3, ZNF551, CORIN, SACK1E, ELFN1, KIF26B, DENND2A, RASGRP3, PCDHGA2, DOC2B, YPEL4, B3GAT1, ERV3-1, SHC2, TDRP, GABRB3, CDH20, OSCAR, DIABLO, HS3ST1, HFM1, GPRASP1, ZNF610, ZNF727, PTGS1, ZFP14, RBMS3, PCDHB13, NPR1, IRF4, KCNH5, CMPK2, FOXL1, COL5A1, SCARA5, UCN2, DRICH1, ZNF256, ESRP2, IFI6, FAM110C, ZNF257, CACNA1D, TLE6, MPPED1, GDNF, FRMPD3, CRACDL, SCUBE2, SULF1, EHD2, DNAH6, OLFM1, CDH1, PYGM, ZNF90, IFI16, DNAH8, SKOR1, CACNA1G, ZNF487, HRH2, ZNF83, FRRS1L, SEMA4A, ZNF208, ZNF274, SHROOM2, FN3K, ADGRG2, KCNK2, NRG4, NCKAP5, OXCT2, ANGPTL2, PLEKHA2, RIMBP3B, IFITM3, IGFBP5, GAGE1, RIGI, AZU1, GRIN3B, STYK1, KIAA1549L, ZNF501, GFRA2, PTN, REELD1, ZNF808, RAB7B, AMZ1, H2BC26, ZNF667, MBP, ZNF737, CLUL1, WNT6, TMEM151A, ABCB4, NELL1, FAM186B, ZNF433, ZNF285, NEDD9, EBF4, CYP4F22, NT5E, ZNF224, TENM4, ZNF875, ANOS1, TMPRSS2, NECTIN4, SPI1, OLFML2A, TIMP2, MFNG, FBLN5, EGR3, CA5B, CYS1, ADGRB2, SLC6A1, CDKN1A, SHANK2, TCEAL3, VSTM2L, NPR2, PLK5, STING1, AK7, ZNF134, ZNF549, ZNF595, PNCK, FBXO2, ACTL8, CFAP90, GNG4, SORCS1, CBFA2T3, SMIM1, PTH1R, EVX1, APOBEC3B, PLEKHG5, PCDHB16, ADCY5, PCDHGB1, LY6H, OAS2, ZSCAN18, MAP6, ACTA2, PCDHB11, SLC7A10, ZNF879, TTPA, PRR35, PRAC2, MMRN2, ARMH1, BDNF, ABI3BP, PLD5, IKZF1, AMPD3, TMEM271, PTPRH, SYT11, CNIH2, ZNF568, ASGR1, SCN1B, FBXO36, RUNX2, AGAP2, PCDHGB3, IFI27L2, LGALS3BP, ZNF892, ZFP28, PRSS53, ZNF334, PACSIN1, GAGE2A, NOXRED1, REC8, IDH2, FGL2, SPATA4, S100A16, MYOD1, DHDH, FGF13, FIBCD1, CXCL3, RRAS, ZNF28, ZNF578, TMEM191B, MAL2, ABCG4, FBXL16, ZNF136, PLXNA4, PDGFB, ALOX5, FRMD3, EPS8L2, FILIP1, PROM2, HCN4, SP110, IRAG1, GCOM1, LRRTM1, COL4A3, COL6A2, NKG7, IRF7, RYR3, ABHD1, PCDHGA7, STAT5A, FEZ1, SPTSSB, GAS6, PRKN, MMP17, PCSK2, SYNGR4, PRDM1, CAPN9, ZNF98, SYNC, OXER1, ZNF419, ZNF799, DLL1, ANGPTL4, FREM1, AFF2, SULT2A1, SUSD2, ZNF880, ZNF844, RBM34, HTRA1, COL9A2, ZNF329, ABAT, BDKRB2, PCDHA1, IGSF21, CLCN4, CD207, ITGA10, IFI44L, CLDN4, PDK1, ANXA3, ABCA1, GOLGA8T, ZNF556, DPYSL4, FGF22, TCIM, PCDHB12, KCNJ4, OVOL2, SAMD14, ST6GALNAC2, ZNF572, VN1R1, GIPR, ADGRE1, KCNJ5, KISS1R, C1QTNF4, ZNF442, INHBE, ZNF486, PCDHGA1, ZNF506, FBN3, ZNF347, DNAH10, ZNF567, C12orf56, KLHDC1, CCL5, PPP2R2C, PCDHB5, CMKLR2, RASGRF1, ZNF836, ZNF850, SHFL, PAX7, GAS7, APOE, SHANK1, AHNAK2, PCDHGC4, ZNF709, ADGRB1, DHRS12, RGS9BP, MLC1, OAS1, UBAP1L, DISP3, MAGEA10, ST8SIA2, PCDHGA6, LOXL4, BATF2, PLAU, C2, NYAP1, TSPAN32, LSAMP, DDIT4, LIMD2, UGT3A1, CALCB, SNAI2, KIF12, CACNG7, CAPN12, SAMD9, IL1R1, VWA5B1, L1CAM, ARK2C, ZNF26, C8orf34, CYP3A5, ISG20, FBLN7, PCDHB7, MAMLD1, ZNF416, PTGFR, SOCS3, ZNF679, ZNF69, EPHB1, HLA-DRB5, FAM131B, ABCC11, NAIP, HHIPL2, ZNF470, SGPP2, ACTA1, AVPR1B, TEKT2, ZNF730, VWA7, BHLHE40, ZNF571, LCN12, TMEM179, NOD2, CPAMD8, SCD5, LYPD5, SLC35F3, ZNF461, CCDC80, HAAO, JPH3, PDE7B, CPQ, SH2D7, PTGES3L, ARMC12, C1orf54, MICALL2, ZNF467, PTPN5, URAD, CNGA1, FLRT2, HOXA2, ZC3H6, WDR86, PALM, APOL6, HAGHL, AKAP6, HLA-DQA1, CLDN7, LOC102723996, SCX, CLEC4F, SEMA5B, KLF1, DNAH2, RIPOR2, ANKRD37, TNC, TFPI, GLI1, TMEM130, ZIK1, ZNF525, ZNF793, DYSF, PLPPR3, ZNF677, PCDHGB5, MRAP2, SAGE1, ZNF878, LINGO3, GRIN1, ZNF560, ST8SIA1, LMNTD2, DRAXIN, C1RL, HHAT, CCDC178, PLXNB3, TPSG1, ZNF773, PEX39, ZNF563, IQUB, ZNF671, KNDC1, FIGNL2, AKR1C3, MEGF6, GYPC, DSEL, FRMPD4, ZNF772, ZNF606, SLFN5, SPIB, NR2E1, IGLON5, LOXL1, SSH3, CNKSR2, MYO15B, IQCM, PCDHB2, NDST4, CPNE5, CACNG4, C2CD4A, ADAM12, ZNF723, ARHGAP30, IL17RE, XKR5, ZNF229, TIPE3, ADAMTS10, CDH4, HDHD2, ZNF43, PAX2, ACSM3, TRPV2, NPIPB15, WDR93, ORAI3, ZNF544, FLI1, ZNF320, CHST8, WNT3A, STRA6, ZNF550, ZNF492, GRIN2C, CIROP, THSD4, NCMAP, UBE2L6, SLC16A5, DLGAP3, UNC5A, ADAMTS7, OTOG, ZNF93, PRRT2, PCDHB8, HLA-DMA, PDZD4, MCTP2, NRBP2, SLCO3A1, B4GALNT4, ARNT2, BCL11B, AQP4, SCARF1, KCNMA1, AQP1, IGFBP6, CRYL1, DUOX1, ALDH1L1, C12orf71, ZNF676, TOX3, NUTM2B, RTN4RL1, ZNF605, SYTL1, GRM8, SFRP4, BEAN1, ALS2CL, CRLF1, PIGZ, ZNF429, OBSCN, TM6SF1, PRH1, SERPING1, PTK6, ZNF471, INSC, NME5, RASA4, DNAI1, BTN3A3, IL17REL, TOX, FAM163B, IFI44, PCP2, MUC1, ZNF626, TRANK1, ZNF10, CRYGS, CYP7B1, SNED1, RSAD2, CDH3, ADAMTS14, ARID3C, MPZ, CDH11, OAS3, LCAT

Column: 41467_2024_45141_MOESM12_ESM.xlsx-DEGs_in_treated_TRIM28KO-Unnamed_1
Genes (648): GOLGA8T, CDH1, TNC, SCARA5, LIMD2, TM6SF1, ZNF84, OAS3, CDKN1A, MYO15B, LOC102723996, SH2D7, IFI44L, PSMB10, RBM34, EDAR, PCP2, ZNF461, MAGEA10, PLAU, CLYBL, PAX7, TTPA, PCDHB9, CDH20, ZNF525, HHAT, TCEAL3, THSD4, STC1, SYTL5, PCDHGA6, SCX, PCDHGB1, TMEM59L, ZNF730, NME5, C1QTNF4, SPATA4, ZNF841, IL17RE, ST8SIA1, RUNX2, WDR93, ZNF331, HLA-DMA, SULF1, YPEL4, GFRA2, ORAI3, BDH1, APOE, B4GALNT1, ATOH8, ADAM12, KNDC1, CAPN9, SYTL1, LCN12, PCDHB12, CLDN4, PCDHB13, ARNT2, ZNF578, ALKAL1, ZNF229, RBMS3, IQCH, MMP17, ARMC12, DKK1, ZNF257, SMIM1, KIF26B, NPIPB15, GRIN3B, GABRB3, HLA-DQA1, WWC3, ELFN2, ZNF329, CYP3A5, INHBE, TCIM, B3GAT1, PTPRH, DRICH1, ZNF879, OBSCN, TPSG1, KLF1, ZNF606, TMEM179, RYR3, AKAP6, SPI1, CD6, ZNF417, ABAT, FILIP1, OAS2, PTH1R, ZNF26, ARK2C, ST8SIA2, KCNK2, GPRASP1, PHKG1, SGCG, LGALS3BP, GRIA3, BHLHE40, SLFN5, ZNF347, PCDHGB3, HCN4, ACSM3, H2BC26, CACNG4, TMEM191C, DNAH8, ZNF671, SLC16A5, ZNF773, SPAG4, IRF4, PHF24, EPS8L2, ZNF850, ADGRB1, APOBEC3B, IFI44, HFM1, AGAP2, TMEM151A, PLK5, PCDHB16, L1CAM, ZNF676, PTK6, ABCG4, DUOX1, AKR7A3, NTNG2, VSTM2L, CPNE5, SAMD14, RRAS, ABHD1, GAGE1, OLFM1, ISG20, CIROP, CCKBR, RASGRP3, PCDHB8, ZNF253, ZNF626, WNT3A, TSPAN11, SYNC, MYOD1, PLD5, FAM131B, SAMD9, GPSM3, FGF13, ZNF550, TMEM154, AZU1, EYS, EPHB1, SCNN1D, SGPP2, JPH3, MEGF6, PRR35, ZNF467, ZFP14, ZNF572, ADAMTSL1, ZNF681, NKG7, XKR5, ZNF880, ZNF682, KLHDC1, DRAXIN, EGR3, DHX58, DDIT4, CXCL3, MBP, IFI16, CAPN12, ZFP28, SULT2A1, PRKN, MAMLD1, ZNF667, HS3ST1, LCAT, PPP2R2C, REELD1, PCDHGA1, NECTIN4, CYP4F22, SLC8A3, PDZD4, TMEM271, RFLNA, IL17REL, C1orf54, NOD2, MUC1, C12orf71, ANOS1, TEKT2, IGFBP5, IFI27L2, PRSS53, CCL5, PLXNA4, GAS6, ADAMTS14, RTN4RL1, OAS1, NELL1, SHANK2, TSPAN32, COL5A1, CA5B, LOC122539214, OLFML2A, CACNA1G, ZNF506, LRRC2, DNAH10, ZNF772, ANKRD37, EVX1, GRIP2, IQUB, CPAMD8, ZNF83, BTBD19, STING1, CMKLR2, BCL2L14, EBF4, TMEM255A, RASGRF1, SUSD2, HHIPL2, PCDHGC4, NUTM2B, IRAG1, HTRA1, SCN4B, BDNF, LRRTM1, GRM8, FRMPD4, TLE6, MRAP2, AK7, BEGAIN, ANGPTL4, NMUR2, ZNF441, ZNF549, ZNF471, CBFA2T3, TMEM130, ZNF718, HDAC10, DHRS12, MPZ, CYP7B1, PCDHB2, ALS2CL, C1RL, PDGFA, DNAH2, UBE2L6, NCMAP, ADCY5, C2, ZNF43, SSH3, AFF2, LY6H, ERV3-1, SLC7A10, DOC2B, PCDHB5, FLRT2, DENND2A, ADAMTS7, FBLN7, DNAI1, GLI1, CLCN4, TRPV2, ZNF134, FIBIN, PTGES3L, STRA6, HLA-DRB5, GRIN2C, FAM163B, HOXA2, WNT6, SKOR1, CDH4, MCTP2, ACTL8, SHFL, CALCB, BTN3A3, HRH2, BDKRB2, CLEC4F, COL4A3, SHROOM2, ZNF442, SYT11, UNC5A, PTN, AHNAK2, CCDC178, CACNG7, INSC, TFPI, ZNF419, MLC1, IGLON5, ST6GALNAC2, ZNF560, PROM2, HILPDA, GAS7, CLUL1, CCDC80, SNAI2, ZNF571, MICALL2, S100A16, ZNF595, LINGO3, SP140L, EHD2, MAP6, ANXA3, SCARF1, IPCEF1, SFRP4, NEDD9, LSAMP, RGS9BP, PEX39, PCDHB7, ZNF844, FGF22, SHC2, ZIK1, PCDHGB5, COL9A2, GNG4, CRACDL, CRYL1, CCDC177, RSAD2, CTXND1, OVOL2, ZNF875, KCNJ5, ARMH1, MAL2, PCSK2, PRRT2, ZNF737, LMNTD2, CPXM1, PTGFR, NRG4, ZNF677, TXLNB, MFNG, ZNF93, FAM186B, SNCB, CMPK2, DLL1, FIBCD1, ITGA10, OXCT2, ZNF793, RIPOR2, NDST4, PCDHGA7, ZC3H6, FLI1, NRG1, KIF12, AKR1C3, GCOM1, TOX, WDR86, FEZ1, CDH3, UBAP1L, HINT2, SCUBE2, ADGRG2, IFI6, CLDN7, ZNF470, SP110, ZNF836, CNKSR2, ZNF556, AQP1, PDGFB, TNFRSF9, ZNF709, GAGE2E, ZNF605, ZNF568, ZNF679, FBN3, ZNF878, ZNF285, UGT3A1, PTPN5, DISP3, FGL2, GDNF, INPP5D, METTL27, ZNF528, ISG15, KCNJ4, FREM1, SHANK1, ZNF610, ABCC11, DSEL, PIGZ, NCKAP5, ACTA1, COL6A2, REC8, TRANK1, KCNMA1, IL1R1, PPP1R3C, KIAA1549L, PLPPR3, FRMPD3, SEMA5B, DLGAP3, SCD5, ZNF136, PDE7B, RIMBP3B, CNIH2, ABI3BP, ZNF711, AMPD3, CPQ, ZNF28, IQCM, FBLN5, ABCB4, UCN2, C8orf34, DIABLO, ZNF90, ZNF256, PRH1, ESRP2, ZNF320, TIMP2, OTOG, PLXNB3, ZNF799, PNCK, IGFBP6, CHRNB4, C12orf56, HDHD2, PALM, ADGRE1, SOCS3, KISS1R, CRLF1, C2CD4A, RASA4, SORCS1, FIGNL2, CFAP90, PRDM1, CORIN, ZNF429, TIPE3, ZNF492, PAX2, ZNF98, BCL11B, NRBP2, FRMD3, STYK1, SEMA4A, SPTSSB, ZNF433, NPR2, ZNF69, IFITM3, CDH11, PACSIN1, MPPED1, ZNF10, SYNPO, B4GALNT4, PRAC2, DYSF, SLCO3A1, ZNF808, NPR1, TDRP, SACK1E, AQP4, ADGRB2, RIGI, CSPG4, IGSF21, TOX3, GIPR, PCDHGA2, ZNF502, FAM110C, NT5E, HAAO, ZNF892, ZNF563, PCDHB15, TMEM191B, STAT5A, FBXO2, PLEKHA2, ZNF551, TENM4, ZNF334, NAIP, LOXL4, CHST8, VN1R1, APOL6, OXER1, DTX4, FRRS1L, ADAMTS10, FOXL1, CYS1, ANGPTL2, GAB3, ZNF439, ZNF224, ZNF544, OSCAR, AVPR1B, PYGM, CRYGS, KCNH5, LOXL1, ZSCAN18, PTPRE, ALDH1L1, SERPING1, URAD, SCN1B, DPYSL4, GYPC, FN3K, SLCO2A1, DHDH, CNGA1, PCDHB11, ZNF208, SLC6A1, DNAH6, ALOX5, ZNF487, ZNF404, DLG4, ZNF416, RAB7B, SYNGR4, VWA5B1, ABCA1, IRF7, PDK1, PLEKHG5, EFEMP2, KCNT1, ZNF486, ARHGAP30, AMZ1, SAGE1, CACNA1D, CD207, LCN9, ARID3C, SNED1, IKZF1, SPIB, PHEX, ZNF274, BATF2, ZNF382, PTGS1, ZNF567, BST2, NOXRED1, LYPD5, PCDHA10, MMRN2, VWA7, SLC35F3, TMPRSS2, NYAP1, FBXO36, ZNF891, PCDHA1, FBXL16, ATP8B3, ELFN1, ZNF723, ACTA2, ASGR1, HAGHL, ZNF501, NR2E1, BEAN1, IDH2, GRIN1, ZNF727
